Paper: PMC12186733
Source: Rummagene, which extracts columns of genes from supplementary tables. Genes are given as human symbols even where the study used another organism, and not in the table's order.

Column: sha29.nxml-Table_3-Gene
Genes (8): CASQ2, KCNE2, KCNH2, KCNJ2, KCNQ1, NOTCH1, SCN4B, SCN5A
